Gene lists read by software from the paper's tables and supplementary files (Rummagene). Names were converted to human gene symbols, whatever the organism studied; row order is not kept.

Genes (1576): A1BG, AAK1, AARS1, ABCF1, ABCF3, ABI1, ABL2, ABT1, ACAT2, ACP3, ACRBP, ACSL6, ACTA1, ACTB, ACTL7B, ACTL8, ACTR2, ACVR1, ACVR1C, ACVR2A, ADAM2, ADAM29, ADCK1, ADD1, ADSL, AFF4, AFP, AGR2, AHSG, AICDA, AIF1, AIFM1, AIFM2, AIFM3, AIM2, AK1, AK2, AK3, AK4, AK7, AK9, AKAP3, AKAP4, AKT1, AKT2, AKT3, ALDOA, ALOX15, ALOX15B, ALPK1, ALX1, AMD1, AMOTL2, AMT, ANKRD13A, ANKRD45, ANXA1, ANXA11, ANXA2, AP2M1, APCS, APEX1, API5, APOBEC3G, APP, APPL1, AR, ARAF, AREG, ARHGDIA, ARHGDIB, ARHGDIG, ARIH2, ARL1, ARMC3, ARNT, ARRB1, ARX, ASB1, ASCL1, ASPSCR1, ATF1, ATF2, ATF3, ATF4, ATF5, ATG12, ATG7, ATIC, ATP5F1B, ATXN3, AURKA, AURKB, AXIN1, BACH1, BAD, BAG3, BAG4, BANK1, BASP1, BATF, BCKDK, BCL10, BCL2A1, BCL2L14, BCR, BDNF, BID, BIRC2, BIRC3, BIRC5, BIRC7, BLK, BLZF1, BMP7, BMPR1A, BMPR1B, BMPR2, BMX, BOLA3, BOP1, BPI, BPIFA1, BRAF, BRD2, BRD3, BRD8, BRDT, BRSK1, BRSK2, BTF3, BTG1, BTG3, BTRC, BUB1, BUB1B, BUD31, C1D, C1orf174, C1orf216, C4BPA, C6, CA1, CA4, CA9, CAB39L, CABYR, CAGE1, CALM2, CALM3, CALML4, CALR, CALR3, CALU, CAMK1, CAMK1G, CAMK2A, CAMK2B, CAMK2D, CAMK2G, CAMK4, CAMKK1, CAMKK2, CAMKV, CAPG, CARD8, CARD9, CARHSP1, CASP1, CASP10, CASP3, CASP4, CASP6, CASP7, CASP9, CASS4, CBFA2T3, CBFB, CBLC, CBLL2, CBX5, CCDC110, CCDC183, CCDC33, CCM2, CCN6, CCNA1, CCNA2, CCNB1, CCNB1IP1, CCND1, CCND2, CCNH, CCNI, CCR5, CCT3, CCT5, CD276, CD5L, CD96, CDC20, CDC25A, CDC25C, CDC42, CDH19, CDK1, CDK10, CDK11B, CDK14, CDK16, CDK17, CDK18, CDK19, CDK2, CDK20, CDK3, CDK4, CDK5, CDK5R1, CDK7, CDK8, CDK9, CDKN1A, CDKN2A, CDKN2B, CDKN2C, CDKN2D, CDO1, CEACAM1, CEACAM7, CEACAM8, CEBPG, CEP43, CEP55, CERS2, CERT1, CFAP410, CFL1, CHEK1, CHEK2, CHI3L1, CHIC2, CHMP3, CHN1, CHST4, CIDEB, CIDEC, CIMAP1A, CISH, CITED1, CKB, CKM, CKMT2, CKS1B, CLK1, CLK2, CLK3, CMC4, CMPK1, CNN1, CNOT2, CNOT8, CNOT9, CNRIP1, COMMD3, COPB2, COPG2, COPS6, COQ8A, COQ8B, COTL1, COX6B2, COX6C, CPA4, CPM, CPXCR1, CRADD, CREB1, CREB5, CRISP2, CROT, CRX, CRYAB, CSAG1, CSAG2, CSK, CSNK1D, CSNK1G1, CSNK1G2, CSNK2A1, CSNK2A2, CSRNP1, CST4, CSTB, CT45A1, CT47A1, CT55, CT83, CTAG1A, CTAG2, CTAGE1, CTBP2, CTCFL, CTNNA2, CTNNB1, CTNNBL1, CTSD, CTSE, CTTN, CUL4A, CUL5, CWC27, CXCR2, CXCR4, CXCR6, CXXC1, CYCS, CYLD, CYP1B1, DAPK1, DAPK2, DBNL, DCAF12, DCBLD2, DCDC2, DCLK1, DCLK2, DCT, DDB1, DDB2, DDIT3, DDR1, DDX43, DDX5, DDX53, DDX55, DEDD, DEK, DFFA, DGKA, DGUOK, DKK1, DKKL1, DLX1, DLX3, DLX4, DMAP1, DMPK, DMRTB1, DMRTC2, DNAJA1, DNAJA2, DNAJB1, DNM1L, DNM2, DNMT3L, DNTT, DPF2, DPPA2, DR1, DRD2, DSTYK, DTYMK, DUSP10, DUSP11, DUSP12, DUSP14, DUSP18, DUSP4, DUSP6, DVL2, DXO, DYNC1LI2, DYRK2, DYRK3, DYRK4, E2F6, EAPP, ECI2, EEF1A1, EEF1A2, EEF1D, EEF1G, EEF2K, EFHD2, EFS, EGR2, EHF, EHMT2, EIF4A2, EIF4A3, EIF4E, EIF4EBP1, ELF1, ELF2, ELF4, ELF5, ELK1, ELK3, ELL3, ELMOD1, ELMOD3, ELOA, ELOVL4, ENO1, ENO2, ENTR1, EPAS1, EPCAM, EPHA10, EPHA2, EPHB4, EPPIN, EPS15, ERBB2, ERCC2, ERCC3, ERCC5, ERG, ESR2, ESRRG, ETNK2, ETS2, ETV4, ETV6, ETV7, EWSR1, EXOSC10, EXOSC4, EXOSC8, EXT1, EXT2, EZH2, EZR, FADD, FAF1, FAIM, FAM133A, FAM50B, FANCC, FAP, FAS, FASTK, FASTKD1, FATE1, FBXO9, FEN1, FES, FGF1, FGF13, FGFR1, FGFR2, FH, FIP1L1, FKBP1B, FKBP3, FKBP5, FLCN, FLI1, FLT1, FMNL2, FMR1NB, FN3K, FOLH1, FOS, FOSL1, FOSL2, FOXA3, FOXI1, FOXN2, FOXR2, FOXS1, FRK, FSCN1, FTH1, FTHL17, FTSJ3, FUS, FYN, FZD1, G6PD, GADD45G, GAGE1, GALK1, GAPDH, GAS2, GAS7, GATA1, GATA3, GATAD2A, GATD3, GCLC, GDF15, GEM, GET3, GFAP, GGPS1, GIPC1, GK, GK2, GLRX3, GLS2, GMEB1, GMEB2, GMPS, GNA15, GNAI2, GNAI3, GNAO1, GNAZ, GNB1, GNB3, GNG11, GNG2, GNG3, GNG4, GNGT2, GOT1, GP2, GPA33, GPAT2, GPATCH2, GPC3, GPHN, GPX1, GRAP2, GRB10, GRB2, GRB7, GRK2, GRK3, GRK5, GRK6, GRM3, GSK3B, GSTT1, GTF2A2, GTF2B, GTF2E2, GTF2F1, GTF2F2, GTF2H1, GTF2H2C, GTPBP1, GUK1, H1-2, H4C1, HAGH, HAGHL, HAND1, HBG1, HCFC2, HCLS1, HDAC1, HDAC3, HDAC4, HES6, HEXIM1, HEYL, HIF1A, HIF3A, HINFP, HIPK1, HIPK4, HK2, HLX, HMG20B, HMGB2, HMGN5, HNF1B, HNRNPA2B1, HNRNPUL1, HOMER2, HOOK1, HOPX, HORMAD1, HOXA1, HOXA9, HOXB13, HOXB6, HOXB7, HOXC10, HOXC8, HPCAL1, HPRT1, HRAS, HRH1, HRH2, HSBP1, HSF1, HSFY1, HSP90AA1, HSP90AB1, HSPA1A, HSPA5, HSPB8, HSPB9, HSPD1, HSPE1, HTATIP2, HTR1D, HTR2B, HUS1, ID1, ID2, IDI1, IDO1, IFI16, IFI35, IFIT1, IFIT5, IFITM1, IFT38, IFT54, IGF2, IGF2BP1, IGF2BP3, IGSF11, IHO1, IKBKB, IKBKE, IKZF1, IKZF3, IL13RA1, IL13RA2, IL18, IL1A, IL1B, IL1RN, IL21R, IL24, IL36RN, IL37, ILF2, ILK, ILRUN, IMP3, IMPA1, IMPDH1, INA, ING4, INHBA, INPP1, INPP5B, IP6K1, IP6K2, IPMK, IRAK1, IRAK4, IRF4, IRF5, ISG20, IST1, ITGB6, ITGBL1, ITK, ITPK1, ITPKB, JADE1, JAK3, JUNB, JUP, KAT2A, KAT7, KATNB1, KCMF1, KCNIP3, KIF9, KIT, KLF10, KLF12, KLF4, KLF6, KLF7, KLHL12, KLK3, KRAS, KRT14, KRT15, KRT19, KRT4, KRT8, KXD1, L3MBTL2, LAD1, LAMTOR3, LASP1, LATS1, LCK, LCP1, LDB1, LDB2, LDHA, LDHB, LDHC, LEF1, LEMD1, LGALS1, LGALS7, LGMN, LHFPL6, LIMK2, LIMS1, LIN28A, LIPI, LMNA, LMO2, LNX1, LRRFIP2, LSM1, LTA4H, LTV1, LUZP4, LY6K, LY86, LY96, LYL1, LYN, LYPD6B, LZTR1, MACROH2A1, MAEL, MAFG, MAGEA10, MAGEA4, MAGEB1, MAGEB2, MAGEB3, MAGEB4, MAGEB5, MAGEB6, MAGEC1, MAGEC2, MAGEC3, MAK, MAL, MALL, MAP1S, MAP2K1, MAP2K3, MAP2K5, MAP2K6, MAP2K7, MAP3K13, MAP3K14, MAP3K2, MAP3K20, MAP3K6, MAP3K7, MAP4, MAP4K3, MAP4K5, MAPK1, MAPK10, MAPK11, MAPK12, MAPK13, MAPK14, MAPK3, MAPK6, MAPK7, MAPK9, MAPKAPK3, MAPKAPK5, MARK2, MARK3, MARK4, MAST1, MASTL, MATK, MATN3, MAX, MAZ, MCM5, MCMBP, MDM2, ME2, MECP2, MED16, MED17, MED21, MED22, MED24, MED30, MED4, MEF2A, MEF2C, MEIS2, MEIS3, MEOX2, METTL3, MIA2, MIF, MITF, MKNK1, MKNK2, MLANA, MLF1, MLH1, MLKL, MLLT11, MLLT3, MLLT6, MLPH, MLX, MMP11, MMP14, MMP2, MMP24, MNAT1, MNDA, MOB3A, MOK, MORC1, MPP1, MPP3, MPZL2, MRPL45, MRPL55, MRPS26, MRPS30, MRTO4, MSC, MSH2, MSLN, MSN, MTERF1, MTMR2, MTO1, MUSK, MUTYH, MX1, MX2, MYBL2, MYC, MYCBP, MYCBPAP, MYCL, MYCN, MYD88, MYF6, MYNN, MYOG, MYOZ2, NAB1, NAE1, NAGK, NAP1L1, NAP1L3, NAP1L4, NCK1, NCOA4, NCOA5, NDE1, NDRG1, NDRG2, NDUFAB1, NDUFV3, NEDD9, NEK11, NEK3, NEK7, NELFE, NEUROD1, NEUROD4, NF2, NFATC4, NFE2, NFE2L2, NFIA, NFIB, NFIL3, NFKBIA, NFX1, NFYA, NFYB, NHLH1, NICN1, NIM1K, NKX2-5, NLK, NLRP2, NLRP4, NME4, NME5, NME6, NME7, NME8, NMRAL1, NOL4, NPM1, NPY5R, NR0B2, NR1D2, NR1H2, NR1I2, NR2C1, NR2C2, NR2E1, NR2E3, NR3C1, NR4A1, NR4A2, NR6A1, NRAS, NRBF2, NRBP2, NRF1, NRIP1, NRIP3, NSF, NTPCR, NUAK2, NUBP2, NUCB1, NUDT2, NUF2, NUP50, NXF2, NXF2B, OAS2, ODC1, ODF1, ODF2, ODF4, OGG1, OIP5, OLIG3, OSBPL9, OTOA, OVOL1, OXSR1, P3H4, P4HB, PABPC1, PACSIN3, PAGE1, PAGE2B, PAGE5, PAK2, PAK4, PAK5, PAK6, PALS1, PANK3, PAPSS2, PASD1, PATZ1, PAX3, PAX5, PAX8, PBX1, PBX3, PC, PCBD1, PCBP2, PCGF2, PCK2, PCLAF, PDCD2L, PDCD5, PDCD6, PDCL3, PDE4A, PDGFB, PDGFRA, PDGFRB, PDGFRL, PDIK1L, PDK1, PDK2, PDK3, PDK4, PDPK1, PDXK, PEBP1, PELO, PFKFB3, PFKFB4, PFKP, PFN2, PHB2, PHF1, PHF11, PHF5A, PHF7, PHIP, PHKG1, PHKG2, PHLDA1, PHLDA2, PHTF1, PIAS2, PIDD1, PIK3C3, PIK3R1, PIM1, PIM2, PIN1, PIP, PIP4K2C, PIP5K1B, PIR, PITRM1, PITX2, PIWIL2, PKDCC, PKLR, PKM, PKMYT1, PKNOX1, PLAC1, PLAGL2, PLD2, PLEKHA5, PLK1, PLK2, PLK4, PMEL, PMF1, PMVK, PNPT1, POLR1H, POLR2I, POMK, POTEE, POTEH, POU2AF1, POU5F1, PPARD, PPARG, PPIC, PPID, PPM1A, PPP1CB, PPP1R14A, PPP1R2C, PPP2CB, PPP2R1A, PPP2R1B, PPP2R2B, PPP2R2C, PPP2R5A, PPP2R5C, PPP3CA, PPP3CC, PPP3R1, PPP4C, PPP4R1, PQBP1, PRAME, PRC1, PRCC, PRDM4, PRDX1, PRDX6, PRELID1, PRKAA1, PRKAA2, PRKACA, PRKACB, PRKACG, PRKAG3, PRKAR1A, PRKCB, PRKCH, PRKCI, PRKCZ, PRKD2, PRKD3, PRKRA, PRKX, PRL, PRM1, PRM2, PRPF4, PRPS2, PRSS50, PRSS54, PSCA, PSG1, PSG11, PSIP1, PSMA6, PSMB10, PSMB3, PSMB8, PSMB9, PSMD4, PSMD9, PSME1, PSME2, PSME3, PTEN, PTGDR, PTGER3, PTK6, PTP4A1, PTP4A2, PTP4A3, PTPA, PTPN1, PTPN11, PTPN2, PTPN20, PTPN22, PTPN4, PTPN6, PTRH1, PTTG1IP, PXK, PXN, PYCR1, PYGB, PYGO2, RAB38, RABEP1, RABL6, RAC1, RAC2, RAD21, RAD23A, RAD23B, RAD51, RAD51B, RAD51D, RAF1, RAG1, RALBP1, RAN, RAP1GDS1, RAPGEF4, RARA, RARB, RB1, RBKS, RBM28, RBM46, RBM6, RBM7, RBMS1, RBPJ, RCAN1, RCC2, REG3A, RERG, RET, REXO4, RFK, RFX3, RGS5, RHOA, RHOB, RHOH, RHOT2, RHOXF2, RIDA, RING1, RIOK2, RIOK3, RIPK1, RIPK2, RIPK3, RNASEL, RNF38, RNF40, RNF6, RNF7, RNGTT, RO60, ROPN1, RORC, RPA2, RPL10, RPL10A, RPL11, RPL13A, RPL15, RPL17, RPL18, RPL18A, RPL22, RPL27A, RPL30, RPL31, RPL32, RPL34, RPL37A, RPL5, RPL7A, RPLP1, RPS15A, RPS2, RPS27A, RPS6KA1, RPS6KA2, RPS6KA3, RPS6KA4, RPS6KA5, RPS6KA6, RPS6KB1, RPS6KB2, RPS6KL1, RPS7, RRAGC, RRAS, RRAS2, RTF2, RUFY1, RUNX1T1, RUVBL1, RXRB, S100A6, S100A7, S100A8, S100A9, S100P, SAGE1, SART3, SAV1, SBDS, SCAND1, SCEL, SCFD1, SCGB1D2, SCMH1, SCP2, SCYL3, SDCCAG8, SDHB, SDHC, SEC14L2, SECISBP2, SEMG1, SERPINB5, SERPINE2, SERPINF2, SET, SFN, SGK1, SGK2, SGK3, SGO1, SGSM3, SH2B1, SH2D1A, SH3BGRL3, SH3GL1, SH3GLB1, SHPK, SIAH1, SIK2, SIVA1, SIX1, SKAP1, SLA, SLA2, SLC25A6, SLCO6A1, SMAD2, SMAD4, SMAD5, SMAD9, SMARCD1, SMN2, SNCA, SNX6, SOCS2, SOCS3, SOCS5, SOCS6, SOD1, SOD2, SORD, SOX10, SOX15, SOX2, SP1, SP110, SP2, SPA17, SPACA3, SPAG4, SPAG9, SPANXN1, SPANXN2, SPANXN4, SPARC, SPARCL1, SPART, SPATA19, SPATA25, SPDEF, SPEG, SPIB, SPIC, SPMAP2, SPO11, SQSTM1, SRM, SRP19, SRPK1, SRPK2, SRPX2, SRSF5, SS18L1, SSB, SSBP4, SSNA1, SSX1, SSX2, SSX3, SSX4, SSX4B, SSX5, SSX7, STAM, STAM2, STAP1, STARD7, STAT1, STAT3, STAT4, STAT5A, STAU1, STIP1, STK10, STK11, STK16, STK17B, STK24, STK25, STK26, STK3, STK32A, STK32B, STK32C, STK33, STK38, STK38L, STK4, STKLD1, STMN1, STRADA, STRADB, STUB1, STYX, STYXL1, SUB1, SUCLA2, SUFU, SUMO2, SUPT20H, SUPT4H1, SYCE1, SYCP1, SYK, TACC1, TACSTD2, TADA2A, TADA3, TAF5L, TAF6L, TAF7L, TAF9, TAGLN, TAOK3, TARDBP, TBC1D2, TBC1D5, TBCB, TBK1, TBL1X, TBPL1, TBX5, TBX6, TCEA2, TCEAL1, TCF12, TCF21, TCF4, TCL1A, TDP2, TDRD1, TDRD3, TDRKH, TEAD2, TEAD3, TEK, TENT5D, TERT, TEX101, TEX14, TFAP4, TFCP2, TFCP2L1, TFDP1, TFDP2, TFDP3, TFE3, TFEB, TFEC, TFG, TFPT, TFRC, TGFBR2, TGIF1, TGIF2, THRA, THRB, THUMPD1, TIMP3, TIRAP, TK1, TKT, TLK1, TLK2, TLX2, TMEFF1, TMEFF2, TMEM108, TNFAIP6, TNFAIP8, TNFRSF11B, TNIP1, TNK2, TOLLIP, TOM1, TP53, TP53RK, TP63, TP73, TPBG, TPI1, TPM1, TPM3, TPM4, TPTE, TRAF1, TRAF2, TRAF4, TRAF5, TRAF6, TRAIP, TRIB2, TRIB3, TRIM32, TRIM37, TRIP11, TRMT10C, TSC22D1, TSC22D4, TSG101, TSGA10, TSPY1, TSPY2, TSPY3, TSSK1B, TSSK2, TSSK3, TSSK6, TTBK2, TTF2, TTK, TUBA4A, TUBB, TUBGCP3, TULP2, TWF1, TWF2, TWIST2, TXN2, TXNRD1, TYMS, TYRO3, TYRP1, UBA1, UBA3, UBE2I, UBE2Q1, UBE2V1, UBP1, UCHL3, UCKL1, UHMK1, ULK2, ULK4, UQCRC1, USF1, USF2, USH1C, USP10, UTP14A, UXT, VAV1, VAX2, VCL, VDR, VEGFB, VEGFD, VGLL1, VHL, VIM, VPS45, VPS4A, VPS54, VPS72, VRK3, WAS, WDR45B, WDR46, WT1, WWOX, WWTR1, XAGE1A, XAGE2, XBP1, XIAP, XYLB, YARS1, YEATS4, YTHDF2, YWHAE, YWHAG, ZAP70, ZBTB16, ZBTB25, ZBTB32, ZBTB7B, ZC4H2, ZFP36L1, ZHX2, ZKSCAN1, ZKSCAN3, ZKSCAN4, ZKSCAN5, ZMAT2, ZMAT3, ZMYM2, ZMYND11, ZMYND8, ZNF136, ZNF165, ZNF169, ZNF174, ZNF19, ZNF202, ZNF207, ZNF256, ZNF274, ZNF276, ZNF277, ZNF282, ZNF3, ZNF331, ZNF346, ZNF35, ZNF354A, ZNF37A, ZNF384, ZNF394, ZNF398, ZNF41, ZNF444, ZNF449, ZNF496, ZNF593, ZNF70, ZNHIT3, ZSCAN12, ZSCAN16, ZSCAN18, ZSCAN21, ZSCAN26, ZSCAN31, ZSCAN9
Column: 41598_2023_32428_MOESM6_ESM.xlsx-STable4-Supplementary_Table_4_Means_of_quantile_normalized_autoantibody_abundances_with_corresponding_fold_changes; 41598_2023_32428_MOESM5_ESM.xlsx-STable3-Supplementary_Table_3_Means_of_the_quantile_normalized_autoantibody_abundances_in_all_three_study_groups
Caption: autoantibody abundances in ACPA+ RA and ACPA− RA in relation to controls (Supplementary Table **4**)  Supplementary Information 6

Genes (39): ASB1, CAMK2A, CAMKK2, CTNNBL1, FKBP5, G6PD, GTF2A2, HOMER2, IL1B, IL24, JUP, LGALS7, MAGEB5, MAPK3, MLANA, MX1, NICN1, NR2C1, NR3C1, NUAK2, PBX1, PIK3R1, POLR2I, PPP2R5C, RBMS1, SCYL3, SERPINB5, SORD, SRM, STK24, STK33, STRADA, STUB1, TBK1, TBX5, TPM4, UCHL3, YEATS4, YWHAE
Column: 41598_2023_32428_MOESM7_ESM.xlsx-STable5-Supplementary_Table_5_Differentially_abundant_autoantibodies_higher_in_RA_subgroups_compared_with_controls
Caption: ACPA+ RA and ACPA− RA, respectively, compared with controls (Fig. 2 and Supplementary Table **5**)  Supplementary Information 7

Genes (27): AHSG, AK1, CAPG, CDKN2B, CISH, CLK3, CXCR4, DCLK1, DDIT3, EGR2, ELK1, ESR2, EXT2, FAS, FRK, GNA15, MARK3, MED4, MMP2, PAK2, PELO, PYGB, RAB38, SP1, TPM1, TPM3, VDR
Column: 41598_2023_32428_MOESM12_ESM.xlsx-STable10-Supplementary_Table_10_Spearman_correlation_coefficients_between_autoantibody_abundances_and_Clinical_Disease_Activity_Index
Caption: < 0.01 in either or both subgroups of RA (Fig. 5 and Supplementary Table **10**)  Supplementary Information 12

Genes (5): BATF, HOMER2, KAT7, TGIF2, TPM4
Column: 41598_2023_32428_MOESM9_ESM.xlsx-STable7-Supplementary_Table_7_Differentially_abundant_autoantibodies_between_ACPA-positive_RA_and_ACPA-negative_RA
Caption: anti-TPM4; and 3 autoantibodies lower in ACPA+ RA compared with ACPA− RA (i.e., anti-TGIF2, anti-KAT**7**)  Supplementary Information 9

Genes (45): APEX1, ARNT, BTF3, BTG1, CALU, CISH, CITED1, DAPK2, DDX43, DDX5, DEDD, DPPA2, ELOA, ESR2, ID2, IP6K1, MAP4, MAPK12, MEOX2, MLF1, MSH2, NFATC4, NFX1, NR4A1, OLIG3, PAPSS2, PIK3C3, PPP3R1, PSMD4, PXN, RNASEL, RPL31, RPS6KA6, RPS7, SIK2, SIVA1, SOCS5, SPANXN4, SPART, STAM2, STK26, TCF4, TDRD3, ZNF276, ZNF3
Column: 41598_2023_32428_MOESM8_ESM.xlsx-STable6-Supplementary_Table_6_Differentially_abundant_autoantibodies_lower_in_RA_subgroups_compared_with_controls
Caption: ACPA+ RA and ACPA− RA, respectively, compared with controls (Fig. 3 and Supplementary Table **6**)  Supplementary Information 8

Paper: PMC10066987
